Paper: PMC3573912
Gene lists read by software from the paper's tables and supplementary files (Rummagene). Names were converted to human gene symbols, whatever the organism studied; row order is not kept.

Column: 1471-2350-13-88.nxml--Nearby_Gene
Caption: 513 women, with a mean age of 46 years and a mean BMI of **2**  Exact replication of previously reported GWAS associations1 in a cohort of African AmericansCILP2/SF4STARD3LPLCYP7A1ANGPTL3APOESORT1
Genes (6): CYP7A1 STARD3 SORT1 APOE ANGPTL3 LPL
